Source: Rummagene, which extracts columns of genes from supplementary tables. Genes are given as human symbols even where the study used another organism, and not in the table's order.

Genes (160): NARS1, DNAH2, ME3, TPK1, ACOX1, RRAS2, AOX1, TARS1, GSS, XYLB, DPYD, RAB5C, MLH1, PXK, PC, MAP2K2, BCKDK, MAPK14, PTK2B, RAB29, MTHFD1L, STK10, GNAL, RHOBTB1, MVK, SYN3, UBE2E3, DDX27, PDXK, PGK1, DHX8, IGF1R, ABCC3, WRN, JAK1, VCP, POLG2, DDX39A, UBE2D2, AK4, RND3, SAFB, RAB25, ERBB3, CDK4, ACTB, UBE2H, DHX38, OXSR1, PEBP1, FBH1, ABCF2, HSP90B1, CDC37, DNM2, STK40, SCYL1, PIK3R4, MAK, EFTUD2, LRRK1, ACSS2, DDX41, MTHFSD, ABCA9, MKNK1, SULT1A1, GAPDH, PGD, PGS1, ACVR2B, MYO1F, FGR, RHOH, PDK4, MAPK13, RHOC, CSF1R, NADSYN1, MAP3K8, KIF3B, HIPK3, MTHFS, DIRAS3, SIRT5, POR, UBA1, PAPSS1, ACADVL, SRMS, NMUR2, RBM17, RPS6KA1, NKIRAS1, PAK1, PIM1, ASS1, LIMK2, MYH10, ACTN4, RP2, HK1, XDH, PAPSS2, BMX, HSPA5, PDK3, GK, MYH9, MAP3K6, SMARCA2, SRSF3, RAB30, ATP2A2, HSPA9, IKBKB, MAPK15, ARF3, DDX23, RIPK1, ENTPD1, RHOJ, GLUL, HCK, RFC5, CARS1, NOD2, GPD1, RHOBTB2, GNAI2, MOCS1, CSK, KALRN, ULK1, CARS2, PFKFB3, FES, HSPH1, PYGM, HSP90AA1, RHOG, RAC1, CRYZ, NUAK2, SEPHS2, TOM1, MAP2K3, BLK, TRIB3, TNRC6B, MAPK1, RAB31, TYK2, DCAKD, ODAD2, PFKFB4, IDH1, CDK12, IGF2BP2, STK38L
Column: 40104_2017_143_MOESM3_ESM.xlsx-C1-Gene_name

Genes (44): SLC1A5, PAM, FURIN, LAMP1, IGF2R, FLOT1, MARCHF8, ECE1, RAC1, HSP90B1, CTSD, SMAGP, CRISPLD2, ATP6V1B2, MAP1LC3A, TPP1, UQCC1, STXBP2, IL1B, HSPA5, COPB2, ANXA11, PLA2G4A, SYP, CAPG, ACTN1, DYSF, CLTC, SEC23B, NOD2, CTSB, SCYL1, SYN3, RAB5C, ATG9A, SLC11A1, COPA, CSHL1, HSP90AA1, COPG1, SND1, NCF2, P4HB, ITPR3
Column: 40104_2017_143_MOESM3_ESM.xlsx-C2-Gene_name

Genes (35): HMOX1, ITPR3, SNAP25, SLC26A6, GPAT4, CTNNB1, P4HB, SYP, PKIG, RASGRP4, SLC8A1, CYP2E1, TBXAS1, ACTB, NCSTN, FOXO3, DGAT2, IGF1R, IGF2R, TPP1, RAC1, FLOT2, MGST1, HSPB2, CRYAB, NHERF4, SCARB1, CAV1, SOAT1, SLC13A3, HSP90AA1, POR, ATP2A2, PLCB4, VCP
Column: 40104_2017_143_MOESM3_ESM.xlsx-C3-Gene_Name

Genes (15): PYCARD, TNF, MYD88, TLR2, IL12B, FCER1G, CD40, CD40LG, CD83, NOD2, IFNAR1, AGPAT2, IL1B, IL18, TLR4
Column: 40104_2017_143_MOESM3_ESM.xlsx-C4-Gene_Name

Genes (143): ECE1, PAM, SERPING1, SLC26A8, BRINP1, SLC11A1, GPR84, FAS, TYROBP, SLC1A5, GAA, CD163, MFAP2, HEPACAM2, AMH, GPAT4, PRDX5, METTL9, TMEM263, B4GALT1, CD40LG, ICAM3, PDGFA, CRISPLD2, TMEM120A, FNDC4, SLC6A9, LGALS3BP, SYP, FN1, SIRPA, ADAMTS2, COLGALT1, SMPD1, ISLR, F5, SERPINC1, TIMM9, IL34, SMAGP, CD79A, SLC8A1, PNPLA2, IL12B, ST3GAL5, CHI3L1, ANXA11, ST8SIA1, ITPRIP, CRYAB, VCAN, CTSC, BGLAP, PIGB, IFNAR2, PIGW, CD40, SPATA6, ZP2, IGF2R, ADM, CSHL1, ITGB2, SLC24A1, FURIN, PLOD1, OSM, PTAFR, SLC2A3, XDH, CD3E, TBXA2R, ALPL, GPR161, TREM1, IL10, FCN1, TNF, CA4, SERPINB1, ACE2, GBA1, P4HA1, MFGE8, LYPD8, MBOAT7, SLC6A2, TLR4, LAMP1, OS9, ENTPD1, IGF2, CPB2, SERPINF2, TPP1, IFNAR1, PTGDS, TLR2, ITGA2, IL2RA, LTA, ZP3, CDH3, TG, MMP9, NEMP1, PLBD1, CD14, A2M, ENPP2, PTX3, IGF1R, FCER1G, GALNT6, SELL, C6orf120, CTSD, PSAP, ELN, NMUR2, SAG, PLAUR, SEMA4A, ST8SIA4, DGAT2, CPLANE1, PEBP1, TNFRSF1A, ANXA1, CD3D, TLR10, ACVR2B, PROK2, NAGA, SCARB1, HSP90B1, TCN2, PTGDR, SEMA3C, GSN, CTSB, LMAN2L, SPON1
Column: 40104_2017_143_MOESM3_ESM.xlsx-C5-Gene_Name

Genes (32): FN1, PTAFR, SERPINC1, IL1B, MCPH1, TLR10, TNFRSF1A, ENTPD1, MAP2K3, TLR4, F13A1, TNF, CD40LG, NINJ2, ABHD2, CCR4, PPARD, TNFRSF1B, F5, CD14, HMOX1, B4GALT1, MYH10, PYCARD, NCF1, ELK3, TLR2, FCN1, SERPINF2, SERPING1, CD163, PAPSS2
Column: 40104_2017_143_MOESM3_ESM.xlsx-C6-Gene_Name

Genes (21): TNF, PYCARD, CD40LG, MAP2K3, IL18, IL12B, IL10, NOD2, MYD88, TLR4, AGPAT2, STAT5B, CD83, CD3E, IL1B, NLRP3, FCER1G, IFNAR1, TLR2, CD40, FURIN
Column: 40104_2017_143_MOESM3_ESM.xlsx-C7-Gene_Name

Genes (25): STAT5B, CTNNB1, SBNO2, JMJD6, IFNAR1, MYH9, CD3D, CD79A, CD40LG, ENTPD1, LAX1, CD3E, NDRG1, MLH1, IL12B, BCL11A, TLR4, FAS, VAV1, CD40, CR2, SKAP2, STXBP2, SLAMF1, FCER1G
Column: 40104_2017_143_MOESM3_ESM.xlsx-C8-Gene_Name

Genes (11): RIPK1, IGF1R, CSF1R, ERBB3, PIK3R4, FES, FGR, LIMK2, PTK2B, BLK, HCK
Column: 40104_2017_143_MOESM3_ESM.xlsx-CH1-Gene_Name

Genes (70): ABCA9, FBH1, UBE2D1, UBE2E3, BMX, HSPA5, MYO1F, PGS1, PC, HCK, DIRAS3, KALRN, DDX39A, ABCF2, ACADVL, MAP3K8, TARS1, RIPK1, DHX38, PDXK, HSPA9, IGF1R, NOD2, GLUL, DNM2, RHOBTB1, SEPHS2, TRIB2, ACTN4, LIMK2, RAB31, HIPK3, ACSS2, RND3, SYN3, XYLB, PIK3R4, MAPK13, FES, ERBB3, ABCC3, RRAS2, ASS1, MYH9, CDK12, BLK, PAPSS1, RAB25, UBA1, AOX1, NARS1, GNAI2, MYH10, STK10, GNAL, HSP90AA1, PTK2B, RHOJ, GK, FGR, NMUR2, ACVR2B, PFKFB4, CARS1, MTHFS, DHX8, DDX23, EFTUD2, CSF1R, VCP
Column: 40104_2017_143_MOESM3_ESM.xlsx-CH2-Gene_Name

Genes (21): STAT3, PDXK, IL12B, PYCARD, S100A16, LIMK2, CSF1R, HSP90AA1, NECTIN2, ECE1, NLRP3, PDGFA, CD3D, NFE2, CNDP2, SLC11A1, DPYD, ZNF862, CREB3L2, NFIL3, MYH9
Column: 40104_2017_143_MOESM3_ESM.xlsx-CH3-Gene_Name

Genes (80): FN1, LTA, ACVR2B, FCN1, IGF1R, C6orf120, PAM, ST8SIA1, ANXA11, NAGA, COLGALT1, CHI3L1, CD40, ACE2, TMEM120A, IL34, SCARB1, GSN, MMP9, GAA, GZMB, SLC6A9, PLOD1, PLBD1, HEPACAM2, FNDC4, ADAMTS2, GBA1, CA4, MFGE8, CD40LG, PNPLA2, SLC6A2, ELN, IL2RA, GPR84, LGALS3BP, SEMA3C, NMUR2, CD3D, PTX3, F5, BRINP1, VCAN, GPAT4, PSAP, TCN2, SERPINB1, SPATA6, PTGDR, DGAT2, IGF2R, CTSD, CD14, SLC1A5, PTAFR, OS9, LAMP1, PROK2, SLC26A8, A2M, OLFML3, TNFRSF1A, IL12B, ALPL, ICAM3, ADM, IGF2, SLC11A1, CD163, LYPD8, ITGB5, CTSC, CTSB, SEMA4A, PDGFA, IL10, ST3GAL5, CRYAB, ECE1
Column: 40104_2017_143_MOESM3_ESM.xlsx-CH4-Gene_Name

Genes (23): CTSD, ECE1, DYSF, COPG1, SEC23B, ANXA11, SLC1A5, NCF2, NOD2, COPB2, SYN3, SND1, CTSB, IGF2R, LAMP1, COPA, ACTN1, HSPA5, FLOT1, ATP6V1B2, SLC11A1, HSP90AA1, PAM
Column: 40104_2017_143_MOESM3_ESM.xlsx-CH5-Gene_Name

Genes (6): S100A8, S100A9, S100A12, PLS1, EFHD1, S100A16
Column: 40104_2017_143_MOESM3_ESM.xlsx-CI1-Gene_Name

Genes (5): CA4, GPC3, THY1, ALPL, LYPD8
Column: 40104_2017_143_MOESM3_ESM.xlsx-CI2-Gene_Name

Genes (5): PRDX5, CSTB, ANXA1, A2M, TRIB3
Column: 40104_2017_143_MOESM3_ESM.xlsx-CI3-Gene_Name

Genes (18): PTX3, IL10, RNPEP, MMP9, NELL2, IGF2, ZP2, CD163, A2M, PROK2, SRGN, GLIPR1, ACE2, IL18, IL34, CHI3L1, GPC3, VLDLR
Column: 40104_2017_143_MOESM3_ESM.xlsx-CI4-Gene_Name

Genes (5): CAV1, THY1, LAMTOR5, TRIB3, GADD45A
Column: 40104_2017_143_MOESM3_ESM.xlsx-CI5-Gene_Name

Genes (27): IL10, MMP9, MPZL1, SMAGP, IGF2R, A2M, SLC2A3, NMUR2, CA4, SLC6A2, SCARB1, TMEM120A, NELL2, HEPACAM2, GPR84, ALPL, ZP2, CHI3L1, ANXA1, METTL9, LYPD8, TSPAN33, ACE2, CD163, IL34, PTX3, IL2RA
Column: 40104_2017_143_MOESM3_ESM.xlsx-CI7-Gene_Name

Genes (38): GLIPR1, IGF2, PRDX5, ACE2, S100A9, TSPAN33, METTL9, HEPACAM2, SLC2A3, SLC6A2, MPZL1, IL2RA, ALPL, ANXA1, S100A8, IL34, CHI3L1, SMAGP, GPC3, SCARB1, MMP9, GPR84, VLDLR, IL10, NMUR2, A2M, NELL2, IL18, PROK2, MED13L, PTX3, SRGN, CA4, RNPEP, ZP2, CD163, LYPD8, IGF2R
Column: 40104_2017_143_MOESM3_ESM.xlsx-CI8-Gene_Name

Genes (10): HMGB2, MTDH, VLDLR, IL10, NMUR2, GNAL, CD83, CAV1, THY1, SCARB1
Column: 40104_2017_143_MOESM3_ESM.xlsx-CI9-Gene_Name

Genes (15): HOXA9, RSRC1, E2F3, NFYC, SUDS3, S100A12, TFB1M, TRIM27, ERCC3, HMGB2, IMP3, WIPF1, AK4, RPA1, IGF2R
Column: 40104_2017_143_MOESM3_ESM.xlsx-CI10-Gene_Name

Genes (5): IGF2R, HTATIP2, MTDH, CRYAB, TRIM27
Column: 40104_2017_143_MOESM3_ESM.xlsx-CI12-Gene_Name

Paper: PMC5264304
